Paper: PMC3472249
Source: Rummagene, which extracts columns of genes from supplementary tables. Genes are given as human symbols even where the study used another organism, and not in the table's order.

Column: 1752-0509-6-123-S2.xls-miRNA_Target_Prediction-Predicted_Target_Gene_Symbol
Caption: identify potential direct transcriptional proteome regulation, we used the 44 K Agilent chicken microarray [71,7**2**]  Additional file 2Additional file 2 contains three worksheets, sheet 1 contains the results from the statistical analysis of microarray data, sheet 2 contains expression data for only miRNAs and sheet 3 contains predicted targets genes and the relative protein expression of the targets of the miRNAs. (XLS 8422 kb)  Click here for file
Genes (1303): AAK1, ABHD17C, ABHD3, ABHD5, ABI2, ACAA2, ACBD5, ACER2, ACSL1, ACSL4, ACTR3B, ACVR1, ACVR2A, ADAM17, ADAMTS1, ADAMTS3, ADCY2, ADCY7, ADGRA3, ADGRB3, ADK, ADM, ADNP, ADPGK, ADPRS, AFDN, AFTPH, AGL, AGO1, AGO3, AGO4, AKAP9, AKR1B10, AKR1C1, AKTIP, ALCAM, ALDH1A2, ALDH1A3, ALDH5A1, ALG12, ALMS1, ANAPC10, ANGPT2, ANK2, ANKHD1-EIF4EBP3, ANKIB1, ANKMY2, ANKRD12, ANKRD13C, ANKRD17, ANKRD31, ANKRD40, ANKRD44, ANKS6, ANO1, ANXA10, ANXA7, AP1AR, AP1G1, AP1S2, AP3S1, AP4E1, APAF1, APBA2, APBB2, APCDD1, APOLD1, APPBP2, AQR, ARF4, ARHGAP11A, ARHGAP12, ARHGAP18, ARHGAP24, ARHGAP5, ARHGEF3, ARID1A, ARID1B, ARID2, ARID5B, ARIH1, ARL2BP, ARL4A, ARL5B, ARL8A, ARMC1, ARMC8, ARRDC3, ARSJ, ARSK, ARSL, ASAP1, ATG3, ATM, ATMIN, ATP10D, ATP1B1, ATP1B4, ATP2A2, ATP5MC3, ATP6V0E1, ATP6V1B2, ATP6V1C1, ATRX, ATXN2, ATXN7, ATXN7L1, B3GALNT1, B3GLCT, B3GNT5, B4GALT6, BAALC, BAG5, BBS12, BCAP29, BCL10, BCL11B, BCL9, BECN1, BET1L, BICD2, BIVM, BLMH, BLOC1S4, BLOC1S5, BLTP1, BLZF1, BMP2K, BMPR2, BNC1, BNIP1, BNIP3L, BOD1, BOD1L1, BRD3, BRMS1L, BRSK2, BRWD1, BTAF1, BTBD10, BTBD3, BTD, BTF3L4, BTG1, BTRC, C1GALT1, C1orf21, C21orf91, C2CD2, C2CD5, C3orf38, C6orf120, C6orf62, C6orf89, CA2, CA8, CACNA1D, CACUL1, CADM2, CADPS, CALB1, CALM1, CAMSAP1, CAMSAP2, CAMTA1, CAND1, CANX, CAPZA1, CARNMT1, CARS1, CASK, CASP2, CBFB, CBLB, CBX3, CC2D1B, CCDC141, CCDC186, CCDC28A, CCDC47, CCDC6, CCNE1, CCNG2, CCNJ, CCNJL, CCNL2, CCNT2, CD164, CD274, CD276, CD3E, CD44, CD81, CDC123, CDC37L1, CDC42SE2, CDC73, CDCP1, CDH11, CDK17, CDK19, CDK2AP1, CDK8, CELF1, CEP43, CERK, CETN1, CFL2, CHCHD1, CHCHD3, CHD1, CHD9, CHKA, CHMP2B, CHN2, CHPT1, CHRDL1, CHST1, CHST11, CHSY3, CIP2A, CLASP2, CLCN3, CLDN11, CLDN12, CLDND1, CLN8, CLTC, CLUL1, CMPK1, CMTM6, CMTM7, CNEP1R1, CNN3, CNOT6, CNR1, CNTN1, COA8, COG7, COL11A1, COL24A1, COL2A1, COL4A1, COL4A2, COL4A5, COL5A2, COL6A2, COL8A1, COMMD2, COPS2, COX10, COX19, COXFA4, CPE, CPEB3, CPNE2, CPNE3, CPT2, CPXM2, CREB1, CREB3L2, CRIM1, CRIPT, CROT, CRTC1, CRYL1, CSF2RA, CTCF, CTDSPL2, CTNNBIP1, CTSZ, CUL1, CUL2, CXXC5, CYP4V2, CYRIA, CYTH3, DAAM1, DAZAP1, DBX2, DCAF12, DCAF6, DCAF7, DCBLD1, DCLRE1C, DCPH1, DCUN1D1, DCUN1D3, DCUN1D4, DDHD1, DDI2, DDX46, DDX49, DDX5, DDX6, DEPDC1B, DERA, DERL2, DESI2, DHX29, DIABLO, DIP2B, DKK2, DKK3, DLG5, DLL4, DLX1, DMD, DMRT3, DNAJB4, DNAJB6, DNAJC12, DNAJC13, DNAJC6, DNAL1, DOCK1, DOCK9, DPH3, DPP4, DPP8, DPY19L1, DR1, DSE, DSG4, DTWD1, DTX3L, DUSP10, DUSP6, DYNC1I1, DYNLL2, DYNLT3, E2F7, EDARADD, EDEM3, EDN1, EED, EGFR, EGLN3, EHMT1, EIF3A, EIF4G2, ELAVL4, ELF2, ELFN2, ELK3, ELL2, EMB, EMC8, EMP1, EMP2, ENOPH1, ENPEP, ENTPD4, ENTREP1, EP400, EPB41L3, EPHA4, EPHX1, ERCC4, ERGIC1, ERGIC2, ERI1, ERP44, ERRFI1, ESCO1, ETFDH, ETNPPL, ETV1, ETV6, EXOC1, EXTL2, EZH2, EZR, F13A1, F2RL1, FADD, FAF1, FAIM2, FAM110B, FAM20B, FAM20C, FAM222B, FAM234A, FAM234B, FAM3C, FAM53A, FAM81A, FBLN5, FBN1, FBP1, FBXL3, FBXO11, FBXO33, FBXO48, FBXO8, FBXW2, FBXW5, FCHO2, FCHSD2, FDX1, FEM1A, FEM1C, FERMT2, FGD4, FGFRL1, FGG, FICD, FIGN, FLRT3, FMR1, FNBP1L, FNDC3B, FOXC2, FOXI1, FOXK2, FOXN2, FOXO1, FRMD4B, FRS2, FZD4, FZD6, G3BP2, GAB1, GABBR2, GABPA, GABPB2, GALM, GALNT1, GALNT12, GALNT3, GALNT7, GAMT, GAPVD1, GATA2, GATA3, GATM, GBE1, GDAP2, GGACT, GGNBP2, GID8, GIGYF2, GINM1, GINS3, GIT2, GLCCI1, GLIPR2, GLT1D1, GMIP, GNAZ, GNB1L, GNE, GNPDA2, GNPNAT1, GNS, GOLGA4, GOLIM4, GOLPH3, GOSR2, GPALPP1, GPAM, GPATCH2, GPR107, GPR155, GPR180, GPR26, GPR55, GPRIN2, GRIA3, GRIA4, GRK3, GSDME, GSKIP, GSPT1, GTF2H1, GUCY1A1, GUCY1A2, GULP1, H3-3B, HACD2, HADHB, HAGHL, HAPLN1, HAS2, HAUS3, HBS1L, HDAC1, HDAC11, HDDC2, HDGFL3, HEATR5A, HECTD1, HELZ, HERC2, HERPUD2, HGF, HIF1A, HIPK3, HIVEP2, HMBOX1, HNRNPA0, HNRNPA3, HNRNPU, HOXA3, HOXD13, HPS5, HSD17B12, HSP90B1, HSPA13, HSPA4L, HSPB3, HSPH1, HVCN1, HYCC2, ICE2, ID2, ID4, IDH1, IFIH1, IFNG, IGF2BP3, IGF2R, IGSF10, IL2RA, IMPG1, ING2, ING3, INO80C, INPP5B, INTS11, INTS6, IP6K2, IPO8, IQCB1, IQCC, IQSEC1, IRF1, IRF2, IRF4, ITGA9, ITGB1, ITPK1, ITPR1, ITPRIPL2, ITSN1, IVNS1ABP, JMJD1C, JPT1, JUN, KAT2B, KBTBD2, KBTBD8, KCNA2, KCNA4, KCNG1, KCNG4, KCNJ15, KCNK1, KCNK2, KCNS2, KCTD5, KCTD6, KDM2B, KHDRBS2, KIF21A, KIF3A, KIF5C, KIFC3, KIN, KIT, KLB, KLF13, KLF3, KLF4, KLF5, KLF6, KLHL18, KLHL4, KLHL40, KLHL5, KNTC1, KPNA1, KPNA2, KPNA4, KPNA5, KRIT1, LAMP1, LARP1, LARP1B, LATS1, LATS2, LCLAT1, LCP1, LDLRAP1, LEFTY2, LEPROTL1, LETM2, LGALSL, LGI2, LGR4, LGTN, LHX8, LIMA1, LIMD1, LIN9, LMAN1, LMO2, LMO3, LMO7, LNPEP, LNPK, LONRF1, LONRF3, LRCH2, LRIG3, LRP12, LRP1B, LRP2, LRP6, LTBP1, LTO1, LURAP1L, LYST, MACROH2A2, MAD2L1BP, MAF, MAGI2, MAGT1, MAL2, MALRD1, MANEA, MAP1B, MAP2, MAP2K4, MAP3K13, MAP3K14, MAP3K2, MAP3K4, MAP3K7, MAP3K8, MAP6, MAP7, MAPK8, MAPKAPK2, MARCHF6, MARVELD3, MAT2B, MB21D2, MBNL2, MCFD2, MDGA2, MDN1, MED14, MED17, MEGF9, MEOX2, METTL22, MFAP3, MFN2, MFSD8, MGAT3, MGME1, MIA2, MIER3, MKNK1, MMD, MMGT1, MMP2, MNAT1, MOB1B, MOSPD2, MPZL3, MRPL3, MRPS33, MRS2, MSL3, MSX1, MTAP, MTFR1, MTMR3, MTMR6, MTMR8, MTMR9, MTPAP, MXI1, MXRA5, MXRA7, MYCBP2, MYH10, MYH9, MYLIP, MYNN, MYO10, MYO1B, MYT1L, NAA15, NAA30, NAA50, NABP1, NADK, NANP, NAPG, NARF, NCBP2, NCF4, NDC80, NDRG3, NDUFS3, NDUFV2, NECTIN3, NEDD4L, NEFH, NEK6, NEK9, NEUROD6, NFAT5, NFE2L2, NFIA, NFKBIZ, NGF, NGLY1, NHLH1, NINJ1, NISCH, NKAP, NKIRAS1, NKTR, NMRK1, NMT1, NMT2, NOTCH1, NOVA1, NPTX2, NPY, NR6A1, NRG4, NRIP3, NRN1, NSF, NTRK2, NTS, NUFIP1, NUP210, NUP35, NUP50, NUP58, NXPE3, OARD1, OGT, OLFM1, OPTN, ORC5, ORMDL3, OSBPL11, OSBPL1A, OSBPL6, OTUD1, OTUD4, OXSR1, P3H3, P4HA1, PAFAH1B1, PAFAH1B2, PAIP2, PAK6, PALLD, PAM, PAN3, PANK1, PANK3, PAPOLA, PARG, PARPBP, PARVB, PCDH20, PCDHAC2, PCK1, PCMTD1, PCSK2, PDCD6IP, PDE3B, PDE5A, PDIA5, PDIA6, PDIK1L, PDK4, PDS5B, PDZD11, PDZRN3, PELI2, PEMT, PENK, PEX13, PFKFB3, PFKFB4, PFN2, PHETA2, PHF13, PHF2, PHF20L1, PHF3, PHLPP1, PHLPP2, PHRF1, PHTF2, PHYHIPL, PI15, PI4K2B, PIAS1, PICALM, PIGA, PIK3R1, PIK3R5, PIP4K2A, PIP4P2, PITPNB, PITX2, PJA2, PKN2, PLCH1, PLCH2, PLCXD1, PLEKHA3, PLK2, PLPP3, PLXDC2, PLXNA1, PM20D2, PMP22, PMPCA, PNISR, PNPLA4, PNRC1, PNRC2, PODXL, POGLUT2, POP5, POT1, PPARA, PPARG, PPFIA1, PPID, PPM1B, PPM1D, PPP2R5E, PPP3R1, PPP4R2, PPP4R3A, PPP4R3B, PPT1, PPTC7, PREX1, PREX2, PRKACB, PRKAR2A, PRKCD, PRKCH, PRKCZ, PRMT8, PRP4K, PRPF38B, PRTG, PSAP, PSMG1, PTAR1, PTBP1, PTBP2, PTBP3, PTDSS1, PTEN, PTGR3, PTMS, PTN, PTP4A1, PTPN12, PTPRG, PTPRR, PUDP, PXDC1, PXDN, PXK, PXMP4, PXN, PXYLP1, R3HDM1, RAB11B, RAB11FIP4, RAB21, RAB22A, RAB26, RAB27A, RAB35, RAB40B, RAB4A, RAB5A, RAB5IF, RAB9B, RACGAP1, RAD21, RAI14, RALA, RALGAPA1, RAP1B, RASA1, RASA2, RASGEF1A, RASGEF1C, RASGRP3, RASL11B, RASSF3, RB1, RB1CC1, RBBP7, RBFOX1, RBM24, RBM25, RBM26, RBM33, RBM39, RBM6, RBMS1, RBPMS2, RCN1, RELN, RERG, REV1, REV3L, RFX4, RFXAP, RGMB, RGS1, RGS6, RGS7BP, RGS9BP, RHOG, RHPN2, RILPL1, RIN2, RLF, RMDN2, RNASEH2B, RNF10, RNF103, RNF111, RNF138, RNF141, RNF145, RNF166, RNF34, RNF38, RNF6, RNGTT, ROCK2, RORB, RP2, RPIA, RPL7L1, RPS6KA5, RPS6KA6, RRAD, RRAGD, RRAS2, RRBP1, RREB1, RSBN1, RSPO3, RTF1, RTN4, RTTN, RUNDC3B, RWDD2B, RWDD4, S1PR3, SACS, SALL1, SAP30L, SATB1, SAXO6, SCFD1, SCG2, SCN1A, SCN2A, SCOC, SDC2, SDF2L1, SEC13, SEC23A, SEC24C, SEC61A1, SEL1L, SELENOO, SEMA4B, SEMA6D, SEPTIN11, SEPTIN5, SEPTIN7, SEPTIN8, SERBP1, SERPINB3, SESN1, SFPQ, SFRP2, SFT2D2, SGK1, SGPL1, SH2D4A, SH3BP2, SHB, SHOC2, SIAH1, SIPA1L2, SKP1, SLAIN1, SLAIN2, SLC12A7, SLC15A1, SLC16A1, SLC16A10, SLC17A5, SLC1A1, SLC1A3, SLC22A23, SLC25A14, SLC25A16, SLC25A24, SLC25A29, SLC25A42, SLC25A47, SLC2A1, SLC35A5, SLC35B3, SLC35F1, SLC38A2, SLC39A9, SLC44A5, SLC46A3, SLC4A7, SLC5A1, SLC6A15, SLC75A1, SLC7A1, SLC9A2, SLC9A6, SLC9D1, SMAD7, SMARCA5, SMARCD2, SMARCD3, SMIM14, SMOC2, SMPD3, SMS, SMTNL2, SMURF2, SNAP23, SNAP29, SNAP47, SNAP91, SNAPC5, SNIP1, SNX2, SNX25, SNX4, SOCS5, SOCS6, SORL1, SOS2, SOWAHC, SP3, SPEN, SPI1, SPOPL, SPRED1, SPRING1, SPSB1, SPSB4, SPTLC1, SRL, SRP54, SRPK2, SRPRA, SRSF11, SS18L2, SSR1, ST6GALNAC3, ST7, STAG1, STAG2, STARD4, STIL, STIM2, STK17B, STK39, STRADB, STRAP, STRN3, SUCLG2, SULT4A1, SUN1, SURF4, SUSD6, SYBU, SYNM, SYNPR, SYT1, SYT11, SYT4, SZRD1, TAB2, TAB3, TACC1, TACC2, TAFA1, TAGLN3, TANGO2, TANK, TAPT1, TARBP1, TARDBP, TBC1D19, TBC1D23, TBC1D2B, TBCCD1, TBL1X, TBPL1, TBX5, TCEANC2, TCF12, TCF3, TCOF1, TDO2, TDRD5, TEC, TENT4B, TERF1, TFB2M, TFDP1, TFPI, TFPI2, TGFBI, TGFBR3, TGIF1, THAP12, THAP9, THOC2, TIMP4, TIPRL, TLK1, TM9SF3, TMCC1, TMEFF1, TMEFF2, TMEM106B, TMEM120B, TMEM135, TMEM144, TMEM14C, TMEM170B, TMEM175, TMEM182, TMEM184B, TMEM184C, TMEM192, TMEM230, TMEM248, TMEM263, TMEM38B, TMEM53, TMEM9, TMPRSS2, TMTC3, TNFRSF18, TNFRSF1B, TNFSF13B, TNPO1, TNRC6A, TNRC6B, TOB1, TOLLIP, TOMM34, TOP1, TOR2A, TOX3, TP53BP2, TP53INP1, TPK1, TPPP, TPR, TPRA1, TPRN, TRAK1, TRIB2, TRIM23, TRIM37, TRIP12, TRPM3, TRUB1, TSHZ3, TSPAN4, TSPAN5, TSPAN7, TTC39A, TTC39B, TTC7B, TTLL7, TUB, TUBE1, TXNDC11, TXNDC12, TXNRD2, UBE2D1, UBE2E2, UBE2H, UBE2V2, UBE2W, UBE3C, UBE4B, UBL3, UBLCP1, ULK1, UNC13C, UNKL, USP14, USP25, USP28, USP3, USP32, USP33, USP38, USP42, USP54, VAMP7, VASH2, VAT1, VCAN, VCPIP1, VDAC1, VENTX, VLDLR, VMP1, VNN1, VPS13B, VPS37A, VPS39, VPS4B, VPS54, VSNL1, VSX1, WASF1, WASF3, WASL, WBP2, WDR26, WDR37, WDR44, WDR48, WDR91, WDTC1, WEE1, WFIKKN2, WFS1, WIF1, WIPF1, WIPI2, WNK1, WNT8A, WWP1, XPNPEP3, XRCC5, XRN1, YAF2, YBX1, YEATS4, YIPF4, YIPF6, YOD1, YPEL5, YWHAB, ZBTB18, ZC3H6, ZCCHC10, ZCCHC2, ZCCHC24, ZDHHC17, ZDHHC21, ZDHHC23, ZDHHC6, ZEB1, ZEB2, ZFAND6, ZFPM2, ZMYND11, ZNF236, ZNF292, ZNF318, ZNF385B, ZNF511, ZNF521, ZNF608, ZNF644, ZNF652, ZNRF2, ZZZ3

Column: 1752-0509-6-123-S4.xls-Sheet1-Gene
Caption: the other pentiles, which do not differ from each other (Figure 3D-ii, Additional file **4**)  Additional file 4Additional file 4 contains pentile wise Meq binding sites for 88 concordantly expressed host host gene products. (XLS 30 kb)  Click here for file
Genes (85): ACOD1, ASB9, ATP2A2, BEND4, BMS1, BRCA2, BRD8, BRWD1, CASQ2, CCDC13, CCT7, CD40LG, CENPI, CEP55, CRIM1, CST3, DDX5, DKC1, DNAJC8, DOCK5, DTL, FKBP3, FLCN, GALNT18, GFRA1, GUCY1A1, HINT1, HNRNPA2B1, HNRNPDL, HSPA4L, HSPA5, ING1, ITGB5, LDHB, M6PR, MAB21L1, MARF1, MCUB, MRPL48, MX1, MYH10, MYH4, N4BP2L1, NAA16, NAPRT, NDC80, NOC2L, OTUD3, PCSK5, PDCD5, PENK, PGAM1, PGK1, PIK3C2B, POLDIP3, POLG, PRKD1, PTBP1, PTGS2, RAB11FIP5, RABEP1, RAD54B, RNF103, RPL4, RPL6, RPS6, SAT1, SLF1, SMC2, SNX1, ST13, TAF11, TBC1D7, TDRD3, TNFRSF8, TNRC6C, TOP3A, UFD1, VNN1, VPS13B, WDR5, XK, XRCC2, ZNF821, ZW10
